Paper: PMC10615156
Source: Rummagene, which extracts columns of genes from supplementary tables. Genes are given as human symbols even where the study used another organism, and not in the table's order.

Column: jpha-14-9-2586.nxml--Unnamed_0
Caption: KIR2DP1 in healthy patients were high than the frequencies of chronic hepatitis B patients (**Table III**)  Frequency of KIR genes in chronic HBV patients and controls subjectsKIR GENESInhibitorsKIR2DL1KIR2DL2KIR2DL3KIR2DL4KIR2DL5AKIR2DL5BKIR3DL1KIR3DL2KIR3DL3ActivatorsKIR2DS1KIR2DS2KIR2DS3KIR2DS4KIR2DS5KIR3DS1PseudogèneKIR2DP1
Genes (15): KIR3DL1, KIR2DS4, KIR2DL4, KIR2DL3, KIR2DL5B, KIR3DL2, KIR3DS1, KIR2DS2, KIR2DL2, KIR2DL1, KIR3DL3, KIR2DS1, KIR2DL5A, KIR2DS5, KIR2DS3
